Paper: PMC11821073
Gene lists read by software from the paper's tables and supplementary files (Rummagene). Names were converted to human gene symbols, whatever the organism studied; row order is not kept.

Column: sensors-25-00670.nxml-Table_6-ID
Genes (6): C2, C3, C4A, C5, C6, C7
